Paper: PMC12136004
Gene lists read by software from the paper's tables and supplementary files (Rummagene). Names were converted to human gene symbols, whatever the organism studied; row order is not kept.

Column: sciadv.adt3552_sm.pdf-9-BCAA_genes
Genes (35): HIBADH, ACADSB, AUH, ACAT2, PCCA, ACADM, DBT, ALDH9A1, HMGCL, ECHS1, MMUT, ACAA2, MCCC2, ABAT, BCAT2, DLD, BCKDHB, BCAT1, ALDH1B1, ALDH2, ALDH3A2, PCCB, MCCC1, IVD, ACAD8, HADHA, BCKDHA, MCEE, HADHB, EHHADH, ALDH6A1, HADH, HMGCS2, ACAA1, HIBCH

Column: sciadv.adt3552_sm.pdf-9-Glycolysis_genes
Genes (13): TPI1, GAPDH, PFKL, PGAM1, ENO2, PKLR, PGAM2, ENO1, ALDOC, GPI, PGK1, ALDOA, HK2

Column: sciadv.adt3552_sm.pdf-10-NAME
Genes (15): DBT, ACADSB, BCKDHA, DLD, SNAI1, AUH, BCAT2, MMUT, ACADM, BCKDHB, HADHB, HIBCH, HDAC7, MCC, ALDH6A1

Column: sciadv.adt3552_sm.pdf-12-NAME
Genes (13): PPARGC1A, HES1, AUH, HIBADH, BCKDHA, SNAI1, BCKDHB, HDAC7, ACADS, ACADSB, BCAT2, DLD, HADHB
